Paper: PMC10831401
Gene lists read by software from the paper's tables and supplementary files (Rummagene). Names were converted to human gene symbols, whatever the organism studied; row order is not kept.

Column: ol-27-03-14241.nxml-Table_III-Gene
Genes (9): PALB2 TP53BP1 ATRX FGF3 MTOR ELF3 KLHL6 MED12 CCNE1

Column: ol-27-03-14241.nxml-Table_IV-Gene
Genes (9): SPEN NSD1 MAP3K14 TP53 JAK3 MED12 DOT1L RET KMT2C
